Gene lists read by software from the paper's tables and supplementary files (Rummagene). Names were converted to human gene symbols, whatever the organism studied; row order is not kept.

Genes (12): ACTA2, CCL20, CCN2, COL1A1, CXCL10, FAP, GAPDH, HGF, IL6, MMP2, PDGFB, TGFB1
Column: 41420_2024_Article_1995.nxml--Gene

Paper: PMC11091202
